Gene lists read by software from the paper's tables and supplementary files (Rummagene). Names were converted to human gene symbols, whatever the organism studied; row order is not kept.

Genes (64): SIPA1L2 GFOD1 PKIG TST MEIS1 TCF4 P2RY14 RAPGEF5 DAD1 STK32B PDE4B CXXC5 DNTT FHIT S100A11 LGALS1 CD69 IFI44L MYO5C DAPK1 SNX10 CLEC11A SFMBT2 COL5A1 IFI44 POU4F1 SUCLG2 COTL1 TUBB6 ITGA6 PPP1R14A RASD1 DDIT4L MX1 HOXA7 NAV1 CAMK2D TUBB2A ZNF91 S100A10 ST3GAL6 SHANK3 IGFBP7 MRC1 TSPO TOP1MT CHN2 TOMM22 CYP46A1 WIPI1 CRIP1 MAN1A1 S100A6 HERC5 MAP7 HK2 BIK S100A4 MDK GBP4 S100Z ZNF704 CPVL CTSC
Column: fonc-10-565455.nxml--Gene
Caption: 15 of the 27 DEGs were selected as potential prognosis-related genes (Figure 4A and **Table 4**)  The result of LASSO regression in training setANXA2P2BIKCHN2COTL1CRIP1CTSCCXXC5CYP46A1GBP4GFOD1HERC5HK2HOXA7IFI44IFI44LLGALS1MDKMX1S100A10S100A11S100A4S100A6SFMBT2TOMM22TOP1MTTSPOZNF704

Genes (26): CTSC TOP1MT GFOD1 S100A6 CYP46A1 CRIP1 COTL1 HK2 LGALS1 CHN2 MX1 SFMBT2 S100A11 IFI44 TSPO MDK IFI44L TOMM22 CXXC5 HOXA7 GBP4 HERC5 ZNF704 S100A4 BIK S100A10
Column: fonc-10-565455.nxml--Gene_Symbol

Paper: PMC7550668
